Paper: PMC9467616
Gene lists read by software from the paper's tables and supplementary files (Rummagene). Names were converted to human gene symbols, whatever the organism studied; row order is not kept.

Column: IPHB_60_2110128.nxml--Primers
Caption: qPCR was performed on an ABI StepOnePlus machine. The primers used are shown in **Table 3**  Primers used in this studyGAPDHCYP7A1CYP8B1BSEPMRP2FXRDR5PPARγ
Genes (6): ABCB11, CYP7A1, CYP8B1, GAPDH, NR1H4, TNFRSF10B
